Source: Rummagene, which extracts columns of genes from supplementary tables. Genes are given as human symbols even where the study used another organism, and not in the table's order.

Genes (7): TBX2, FOXO1, GLI1, SP1, SREBF1, FOXM1, MYC
Column: v1.xml-Table_3-Transcription_Factora

Paper: PMC4146718
